Paper: PMC11230312
Gene lists read by software from the paper's tables and supplementary files (Rummagene). Names were converted to human gene symbols, whatever the organism studied; row order is not kept.

Column: media-2.xlsx-Table_S4-Supplementary_Table_4_Gompertz_parameter_estimates_for_age_and_86_proteins_selected_by_a_LASSO
Genes (85): EGFR, BAIAP2, NELL2, KLK3, CELSR2, ART3, PRDX6, SHBG, CD302, ERC2, HDAC9, GP2, CA14, PRG3, PTN, TNFRSF10B, RBFOX3, AREG, CXCL17, CEACAM5, ALPP, MXRA8, IL18R1, KIAA0319, AGER, PON3, LPA, IGSF3, PIGR, FASLG, FGFBP1, ODAM, UMOD, NOS2, SCGB1A1, WFDC2, GAST, DDC, MET, SIT1, TYRP1, DSG4, PLAUR, SCG2, SEZ6L, CRH, ADGRG1, CD80, KITLG, TNFRSF13B, HGF, NEFL, CHAD, VSIG2, BCAN, LMNB2, CDCP1, CPTP, KLK4, ADGRG2, TACSTD2, CTHRC1, ICOSLG, IGFBP7, INHBB, TIMD4, TNR, LTBP2, GDF15, CRELD1, ACE2, GZMA, CST5, MMP12, CPA2, C7, ITGA2, HAVCR1, TNFRSF6B, CCL21, VGF, MEPE, NPPB, CDH2, IL7R
